Paper: PMC6857276
Gene lists read by software from the paper's tables and supplementary files (Rummagene). Names were converted to human gene symbols, whatever the organism studied; row order is not kept.

Column: 12974_2019_1590_MOESM1_ESM.docx-1-miR-21-5p
Caption: Forty-six MS patients (7**1**)  Additional file 1: Table S1. List of 28 analyzed miRNAs and percentage of detection for each miRNAs in CSF. Table S2. Validated targets for miR-21-5p, miR-146a-5p and miR-146b-5p from miRTarBase. Table S3. Differential miRNA expression between groups in plasma. Figure S1. TITLE: Receiver Operating Characteristics (ROC) analysis of individual (a-c) and combined (d) CSF miR-21, miR-146a and miR-146b to discriminate inflammatory activity. Figure S2. Correlation analysis of deregulated miRNAs and candidate targets mRNA expression in publicly available dataset. miRNA and mRNA expression profile of GSE28487 and GSE28490, respectively from Gene Expression Omnibus (GEO) DataSets (https://www.ncbi. nlm.nih.gov/gds/) was obtained. Scatter plots of correlations between upregulated miRNAs in CSF (miR-21, miR-146a and miR-146b) and their shared target genes (IRAK-1 and EGFR) were presented. rs: Rho Spearman; p: p value. Figure S3. Correlation of normalized Ct between CSF and plasma for (a) miR-21, (b) miR-146a and (c) miR-146b. Scatter plots showing the relationship between CSF and plasma levels for the deregulated miRNAs. rs: Rho Spearman; p: p value
Genes (60): AKT2, CDK2AP1, DOCK4, EGFR, HNRNPK, ELAVL4, CCR1, ANP32A, NFIA, NCOA3, E2F1, IRAK1, MSH2, CBX4, APAF1, JMY, MAP2K3, EIF4A2, ANKRD46, BCL6, MMP9, CLU, LRRFIP1, COL4A1, ICAM1, DOCK5, ISCU, FASLG, IGF1R, IL1B, FMOD, BMPR2, MMP2, MSH6, DUSP10, NFIB, HIPK3, MEF2C, ERBB2, FBXO11, BASP1, DOCK7, DERL1, MARCKS, BTG2, MYD88, BCL2, JAG1, MTAP, CDC25A, GDF5, E2F2, DDAH1, NCAPG, IL12A, CXCL10, HPGD, MYC, CCL20, DAXX

Column: 12974_2019_1590_MOESM1_ESM.docx-1-miR-21-5p_1
Genes (60): PTX3, NTF3, SP1, SOD3, TOR1AIP2, TGFBI, SASH1, VHL, PIAS3, SMN1, PCBP1, RTN4, TGFBR2, SERPINI1, PIK3R1, TIAM1, PPIF, RASA1, SIRT2, TPM1, TNFRSF10B, TP63, TOPORS, SOX5, SATB1, PLOD3, PTEN, SMAD7, TM9SF3, RHOB, PELI1, SOX2, SERPINB5, SMARCA4, VEGFA, TGFB2, RFFL, RHO, STAT3, TNFAIP3, REST, RASGRP1, RECK, YOD1, RMND5A, PTPN14, TCF21, PPARA, TGIF1, TGFB1, TGFBR3, TP53BP2, WWP1, PLAT, PDCD4, SPRY2, SECISBP2L, SETD2, TIMP3, RPS7

Column: 12974_2019_1590_MOESM1_ESM.docx-1-miR-146a-5p
Genes (60): IL6, NOTCH1, L1CAM, CCNA2, MTA2, RAC1, BCLAF1, EGFR, DUSP1, CXCL12, CD40LG, CXCR4, FADD, FAF1, ELAVL1, NOS1, HOXD10, ERBB4, IL36R, FANCM, NOTCH2, LRP2, CXCL8, COPS8, CD80, LAMC2, CDKN1A, BGLAP, PRKCE, PA2G4, MYO6, MIF, CDKN3, CCND1, IRAK1, LFNG, PLAUR, CCL5, IRAK2, BRCA2, NFKB1, IL1RAP, KDM2B, CPM, MT-CO2, CCND2, NFAT5, BRCA1, KIF22, NUMB, ICAM1, FAS, CASP7, CNOT6L, CARD10, PTGES2, LIN52, PTGS2, CCDC6, CFH

Column: 12974_2019_1590_MOESM1_ESM.docx-1-miR-146a-5p_1
Genes (23): ZNF117, SMAD2, SOX2, SOS1, UHRF1, ROBO1, RNF11, TLR4, TGFB1, SIKE1, SMN1, SPP1, RHO, TRAF6, RHOA, TLR2, STAT1, ROCK1, WASF2, S100A12, SLPI, RARB, SMAD4

Column: 12974_2019_1590_MOESM1_ESM.docx-1-miR-146b-5p
Genes (26): IL36R, NOVA1, SLC5A5, MMP16, CCDC6, ZNF117, RARB, EGFR, UHRF1, NFKB1, KIT, IL1RAP, CARD10, SCUBE2, S100A12, IRAK1, TLR4, PAX8, IL6, ZNRF3, ERBB4, PDGFRA, CDKN1A, TRAF6, MYO6, HNRNPD
